Paper: PMC9931374 (part 1 of 2)
Source: Rummagene, which extracts columns of genes from supplementary tables. Genes are given as human symbols even where the study used another organism, and not in the table's order.

Column: pdig.0000151.s029.xlsx-effectors_STRING-effector1
Caption: types are significantly enriched (hyper-geometric p-values ≤10−20) in any of the Pan-cancer Sample Groups (**S13B Table**)  Comparison of IHAS with several multi-omics, pan-cancer studies.A: Presence or absence of 12 features in IHAS and 5 other methods. B: Overlap counts and enrichment p-values of 8 IHAS Pan-cancer Sample Groups with 28 sample iClusters. C: Overlap counts and enrichment p-values of 8 IHAS Pan-cancer Sample Groups with 6 immune subtypes. D: Overlap counts and enrichment p-values of 18 IHAS Gene Groups with 24 MOMA MRBs. E: Overlap counts and enrichment p-values of 18 IHAS Gene Groups with 29 TME gene signatures. F: Overlap counts and enrichment p-values of 8 IHAS Pan-cancer Sample Groups with 4 TME subtypes. G: Alignment outcomes between IHAS Sample Groups and MOFA sample clusters in each cancer type. H: Comparison of co-occurring Effector pairs and the STRING database of protein-protein associations. I: Comparison of the recurrent effector-target pairs and the STRING database.(XLSX)  Click here for additional data file
Genes (695): AAR2 AATF ABCF3 ACACA ACACB ACTL6A ACTN4 ADAM15 ADAM9 ADAR ADD1 ADNP ADSS2 AGO2 AHCTF1 AIMP2 AKT1 AKT1S1 AKT2 ANKRD27 AP1B1 AP1G1 AP2B1 AP2M1 AP5Z1 APH1A APPBP2 APTX ARAF ARFGAP1 ARHGAP39 ARHGEF10 ARHGEF11 ARHGEF2 ARID1A ARID4B ARL6IP5 ARNT ASAH1 ASCC3 ASH1L ASH2L ATAD2 ATF6 ATN1 ATP5MF ATP6V1B2 ATP6V1H ATR AURKA B4GALT3 BAD BAG1 BAG4 BAG6 BAP1 BAZ1B BCAR1 BCL2L1 BCL9 BCR BECN1 BMP1 BNIP3L BOP1 BPTF BRAF BRCA1 BRD2 BRF1 BRF2 BRIX1 C1QBP CAAP1 CABIN1 CANX CAPZA1 CAPZA2 CAPZB CASP2 CASP9 CBFA2T2 CBX1 CBX3 CCDC50 CCNC CCNE1 CCNE2 CCNK CCNL1 CCT3 CCT5 CDC16 CDC25B CDC37L1 CDC42 CDC42SE1 CDC6 CDCA3 CDK12 CDK19 CDK5 CDK5RAP1 CDK8 CDKN1B CDKN2A CDKN2B CEBPG CEP192 CEP250 CEP70 CEP72 CEP76 CFDP1 CHEK2 CHLSN CHMP1A CHMP1B CHMP5 CHMP7 CHRAC1 CKS1B CLK2 CLTA CMIP CNOT4 COA3 COG3 COG8 COMMD5 COP1 COPA COPS5 COPS6 COPS7A CPSF1 CREB3 CREB3L4 CRK CRKL CRNKL1 CRTC2 CSE1L CSNK2A1 CSTF1 CTBP1 CTCF CTNNB1 CTSB CUL1 CUX1 DAGLB DAP DAP3 DAXX DBF4 DCAF6 DCAF8 DCTN3 DCUN1D1 DDX19B DDX20 DDX5 DEDD DERL1 DFFA DHX30 DHX38 DHX9 DLC1 DLG1 DLGAP4 DMTF1 DMTN DNAJA1 DNAJB11 DNAJC2 DNMT3B DRG1 DROSHA DSN1 DUSP12 DVL3 E2F1 E2F4 E2F5 EBAG9 EDEM2 EEF1D EFNA1 EFNA3 EFNA4 EFTUD2 EGFR EID2 EIF2AK1 EIF2B5 EIF2S2 EIF3B EIF3E EIF3H EIF4EBP1 EIF4ENIF1 EIF4G1 EIF6 ELAC2 ELF1 ELK4 ELOA EMC8 EMG1 ENO1 EPN2 ERAL1 ERBB2 ERCC2 ERCC5 ESR1 ETV6 EWSR1 EXOC3 EXOSC10 EXOSC3 EXOSC4 EXT1 EZH1 EZH2 F11R FANCG FASTK FBXL6 FBXO25 FBXO31 FBXW11 FDFT1 FDPS FH FKBP1A FKBP4 FLII FNTA FOXH1 FOXJ2 FOXM1 FOXO1 FOXO3 FOXP4 GABARAPL2 GABPB2 GAPDH GATAD2B GGT7 GINS1 GINS4 GLG1 GMEB2 GNAI2 GNAS GNRH1 GOLGA7 GPAA1 GRB7 GSK3A GSK3B GSS GTF2E1 GTF2E2 GTF2F2 GTF2H4 GTF2I H1-10 H3-3B H3C14 H4C14 HAX1 HDAC2 HDGF HELZ HMGB1 HMGN2 HNRNPU HNRNPUL1 HOOK3 HP1BP3 HR HSF1 HSP90AA1 HSP90AB1 HTT HUS1 IFRD1 IFT80 IKBKB ILF2 ING1 ING4 INTS10 INTS6 IRS2 ITCH ITM2B JAK2 JTB JUN KARS1 KAT2A KAT6A KCNRG KDM1A KDM4C KDM5A KDM5B KHDC4 KIAA0232 KIF13B KIF1B KIF3B KIFAP3 KLC1 KLHL12 KLHL9 KMT2B KMT2C KPNA1 KPNA3 KPNB1 KRIT1 LAMTOR2 LASP1 LDLRAP1 LIG4 LIMK1 LIN37 LRRFIP2 LSM1 LYPLA1 M6PR MAD1L1 MAD2L2 MAF1 MAFK MAL2 MAP1LC3B MAP2K1 MAP2K4 MAPK1 MAPK14 MAPK15 MAPK3 MAPK7 MAPK8 MAPK9 MAPKAPK2 MAPRE1 MBD4 MBTPS1 MCM2 MCM3 MCM4 MCM7 MDC1 MDH2 MDM4 MED1 MED10 MED11 MED13 MED15 MED20 MED24 MED29 MED30 MED31 MED4 MED9 MEF2D MELK MET MGAT1 MLLT3 MLX MRGBP MRPL9 MRPS26 MTA1 MTAP MTBP MTOR MTRR MTUS1 MXD4 MYBL2 MYC MYH9 MYO10 NAT1 NBN NCAPD2 NCBP2 NCOA3 NCOA6 NCOR1 NCSTN NDC80 NDRG1 NDUFA9 NDUFB9 NDUFS6 NECAB3 NEIL2 NEK3 NELFA NELFCD NELFE NF1 NF2 NFAT5 NFIB NFKB1 NFKBIB NFX1 NFYA NINL NLK NME1 NME7 NOP2 NSF NSFL1C NSUN2 NUDCD1 NUDT18 NUDT21 NUF2 NUFIP1 NUP205 OPA1 ORC5 OTUD7B PAK2 PARP1 PARP10 PAXIP1 PBRM1 PCIF1 PCM1 PCMT1 PCNA PDCD2 PDK1 PDRG1 PDS5B PEX11B PEX19 PEX5 PFDN2 PFDN4 PHB1 PHB2 PHF11 PI4KB PIAS3 PIGU PIK3CA PINX1 PLAA PLAGL2 PLCG1 PLEC PLEKHF2 PLGRKT PLOD3 PMF1 PMS2 POFUT1 POGZ POLB POLR1E POLR2H POLR2I POLR2J POLR2K POLR3C POLR3D POLR3F POM121 POP4 POP7 POR PPARA PPOX PPP1R16A PPP1R2 PPP1R3B PPP2CA PPP2R2A PPP2R5C PPP3CC PPP4R1 PRCC PRDM2 PRKAA1 PRKAB2 PRKCA PRKCB PRKCD PRKCI PRKDC PRMT5 PRPF3 PRPF6 PRPF8 PRUNE1 PSIP1 PSMB1 PSMB3 PSMB4 PSMC2 PSMC3IP PSMC4 PSMD11 PSMD2 PSMD3 PSMD4 PSMD7 PSMD8 PSME3 PSMF1 PTK2 PTK2B PTPN1 PTPN2 PTPRA PUF60 PYGO2 RAB13 RABGEF1 RAC1 RACK1 RAD21 RAD51AP1 RAD52 RAE1 RAF1 RALBP1 RALY RB1 RB1CC1 RBBP5 RBBP9 RBCK1 RBL1 RBM39 RBM8A RBPMS RCBTB1 RCOR1 RECQL4 REPIN1 RFC2 RFC4 RFX5 RHEB RHNO1 RHPN1 RICTOR RINT1 RIT1 RNF115 RNF139 RNF216 RO60 RPA3 RPL35A RPL8 RPN2 RPRD2 RPS16 RPS20 RPS6 RPS6KA1 RPS6KB1 RRAGA RUSC1 SCAND1 SCNM1 SCRIB SDCCAG8 SDHB SENP2 SETDB1 SF3A1 SF3B4 SH2D4A SHARPIN SHC1 SKP2 SLC25A13 SLC39A1 SLC39A4 SMARCA2 SMARCB1 SMARCE1 SMG5 SMURF1 SMURF2 SNAPC3 SNAPIN SND1 SNRPD3 SNRPE SORBS3 SPAG9 SPEN SRC SRRM1 SS18L1 SSBP1 SSR2 ST7 STAG1 STARD3 STAT3 STRAP SUB1 SUCLA2 SUGT1 SUN1 SUPT5H SUZ12 TACC1 TAF11 TAF15 TAF1A TAF2 TAF4 TAF6 TBL1XR1 TBP TCEA1 TEAD4 TENT4A TERF1 TERF2IP TGIF1 TGIF2 TGS1 THAP1 THAP5 THAP7 THAP8 THEM4 THOC1 TNFRSF10A TNFRSF10B TNFRSF1A TNKS TOP2A TOPBP1 TOPORS TPD52L2 TPI1 TPM3 TPR TPT1 TRAM1 TRIM24 TRIO TRRAP UBA2 UBE2L3 UBE2Q1 UBE2R2 UBE2V2 UBQLN4 UNC13B URI1 USF1 USF2 USP21 USP5 VAMP3 VDAC3 VPS28 VPS37A VPS45 VPS72 WASHC5 WNK1 WRN XRCC6 YBX3 YY1AP1 ZFTRAF1 ZNF250

Column: pdig.0000151.s029.xlsx-effectors_STRING-effector2
Genes (731): ACACA ACACB ACTL6A AHCTF1 AKT1 AKT2 AKT3 AP1B1 AP2B1 AP2M1 AP5Z1 APH1A ARHGAP39 ARHGEF11 ARID1A ARNT ASAH1 ASH1L ASH2L ATF6 ATN1 ATP6V1B2 ATXN7 AURKA B4GALT3 BAD BAG4 BAZ1B BCL2L1 BCL9 BCR BNIP3L BOP1 BRAF BRCA1 BRF1 BRF2 CAAP1 CABIN1 CAPZA2 CASP9 CBFA2T2 CBX1 CBX3 CCDC50 CCNC CCNE2 CCNK CCNL1 CCT3 CCT5 CDC25B CDC42 CDC42SE1 CDC6 CDCA3 CDK12 CDK19 CDK5 CDK5RAP1 CDK8 CDKN1B CDKN2A CDKN2B CEBPG CEP250 CEP72 CEP76 CERS2 CFDP1 CHEK2 CHLSN CHMP1B CHMP5 CHMP7 CHRAC1 CKS1B CLK2 CLTA CMIP CNOT4 COG8 COMMD5 COMMD7 COP1 COPA COPS5 COPS6 COPS7A CPSF1 CREB3 CREB3L4 CRKL CRNKL1 CRTC2 CSE1L CSNK2A1 CSTF1 CTBP1 CTSB CUL1 CUX1 DAP DAP3 DBF4 DCAF6 DCAF8 DCTN3 DDX20 DEDD DFFA DHX38 DHX9 DLC1 DLG1 DLGAP4 DMTF1 DMTN DNAJA1 DNAJB11 DNAJC2 DNMT3B DRG1 DROSHA DSN1 DUSP12 DVL3 E2F1 E2F4 E2F5 EBAG9 EDEM2 EEF1D EFNA1 EFNA4 EGFR EID2 EIF2AK1 EIF2B5 EIF2S2 EIF3B EIF3E EIF3H EIF4EBP1 EIF4ENIF1 EIF4G1 EIF6 ELF1 ELK4 ELOA EMC8 ENO1 ENTPD6 EP300 ERAL1 ERBB2 ERCC2 ERCC5 ESR1 EWSR1 EXOC3 EXOSC10 EXOSC3 EXOSC4 EXT1 EZH2 F11R FANCG FASTK FBXL6 FBXO25 FBXO31 FBXW11 FDFT1 FDPS FH FKBP1A FKBP4 FNTA FOXH1 FOXJ2 FOXM1 FOXO1 FOXO3 FYN GABARAPL2 GABPB2 GAPDH GATAD2B GGT7 GINS1 GINS4 GLG1 GMEB2 GNAS GOLGA7 GPAA1 GSK3A GSK3B GSS GTF2E1 GTF2E2 GTF2F2 GTF2H4 GTF2I H1-10 H3-3B H3C14 H4C14 HACE1 HAX1 HDAC2 HDGF HELZ HMGB1 HMGN2 HNRNPU HNRNPUL1 HP1BP3 HR HSF1 HSP90AA1 HTT HUS1 IFRD1 IFT80 IKBKB ILF2 ING1 ING4 INTS10 INTS6 IRS2 ITCH ITM2B JAK2 JTB JUN KARS1 KAT2A KAT6A KDM1A KDM4C KDM5A KDM5B KHDC4 KIAA0232 KIF13B KIF1B KIF3B KIFAP3 KLC1 KLHL12 KLHL9 KMT2B KMT2C KPNA1 KPNA3 KPNB1 KRIT1 LAMTOR2 LAP3 LASP1 LDLRAP1 LIG4 LIMK1 LIN37 LRRFIP2 LSM1 M6PR MAD1L1 MAD2L2 MAF1 MAFK MAL2 MAP1LC3B MAP2K1 MAP2K4 MAPK1 MAPK14 MAPK15 MAPK3 MAPK7 MAPK8 MAPK9 MAPKAPK2 MAPRE1 MBD4 MBTPS1 MCM2 MCM3 MCM4 MCM7 MDC1 MDH2 MDM4 MED1 MED10 MED11 MED13 MED15 MED20 MED24 MED29 MED30 MED31 MED4 MED9 MEF2D MELK MET MGAT1 MIS12 MKKS MLH1 MLLT3 MLX MRGBP MRPL9 MRPS26 MTA1 MTAP MTBP MTOR MTRR MTUS1 MXD4 MYBL2 MYC MYH9 NAT1 NBN NCAPD2 NCBP2 NCOA3 NCOA6 NCOR1 NCSTN NDC80 NDEL1 NDRG1 NDUFA9 NDUFB9 NDUFS6 NECAB3 NEIL2 NEK3 NELFA NELFCD NELFE NF1 NF2 NFAT5 NFIB NFKB1 NFKBIB NFX1 NFYA NINL NLK NME1 NME7 NOP2 NPM1 NSF NSFL1C NSUN2 NUDCD1 NUDT18 NUF2 NUFIP1 NUFIP2 NUP205 OPA1 ORC5 OTUD7B PAK2 PARP1 PARP10 PAXIP1 PCIF1 PCM1 PCMT1 PCNA PDK1 PDRG1 PDS5B PEX11B PEX19 PEX5 PFDN2 PFDN4 PHB1 PHB2 PHC1 PHF11 PHYHIP PI4KB PIAS3 PIGU PIK3CA PINX1 PLAA PLAGL2 PLCG1 PLEC PLEKHF2 PLGRKT PLOD3 PMF1 PMS2 POFUT1 POGZ POLB POLR1E POLR2C POLR2H POLR2I POLR2J POLR2K POLR3C POLR3D POM121 POP7 POR PPARA PPM1F PPOX PPP1R16A PPP1R2 PPP1R3B PPP2R2A PPP2R5C PPP3CC PPP4R1 PPP5C PRCC PRDM2 PRKAA1 PRKAB2 PRKCA PRKCB PRKCD PRKCI PRKDC PRMT5 PRPF3 PRPF6 PRPF8 PRUNE1 PSIP1 PSMB3 PSMB4 PSMC2 PSMC4 PSMD11 PSMD2 PSMD3 PSMD4 PSMD7 PSMD8 PSME3 PSMF1 PTK2 PTK2B PTP4A3 PTPN1 PTPN2 PTPRA PUF60 PURB PYGO2 RAB13 RABGEF1 RAC1 RACK1 RAD21 RAD51AP1 RAD52 RAE1 RAF1 RALBP1 RALY RB1 RB1CC1 RBBP5 RBBP9 RBCK1 RBL1 RBM39 RBM8A RBPMS RCBTB1 RCC2 RCOR1 RECQL4 RECQL5 REPIN1 RFC2 RFC4 RFX3 RFX5 RHEB RHNO1 RHOA RHPN1 RICTOR RING1 RINT1 RIT1 RNF115 RNF139 RNF216 RNGTT RNMT RO60 RPA3 RPL19 RPL35A RPL8 RPN2 RPRD2 RPS16 RPS20 RPS27 RPS6 RPS6KA1 RPS6KB1 RRAGA RUSC1 RXRB SCAND1 SCNM1 SCRIB SDCCAG8 SDHB SEH1L SENP2 SENP3 SETDB1 SF3A1 SF3B4 SH2D4A SHARPIN SHC1 SKI SKP1 SKP2 SLC25A13 SLC39A1 SLC39A4 SLC4A2 SMARCA2 SMARCB1 SMARCE1 SMG5 SMURF1 SMURF2 SMYD3 SNAPC3 SNAPIN SND1 SNF8 SNRPB SNRPD3 SNRPE SNX27 SNX9 SORBS3 SOX7 SPAG9 SPEN SRC SREBF2 SRRM1 SS18L1 SSBP1 SSR2 ST7 STAG1 STARD13 STARD3 STAT3 STAT5B STK35 STRAP STX1A SUB1 SUCLA2 SUGT1 SUMO2 SUN1 SUPT16H SUPT20H SUPT5H SUZ12 TACC1 TAF11 TAF13 TAF15 TAF1A TAF1C TAF2 TAF4 TAF6 TAF8 TASP1 TBL1XR1 TBP TBPL1 TCEA1 TCP1 TEAD4 TENT4A TERF1 TERF2 TERF2IP TFDP1 TFRC TGIF1 TGIF2 TGS1 THAP1 THAP5 THAP7 THAP8 THEM4 THOC1 TLN1 TNFRSF10A TNFRSF10B TNFRSF1A TNIP2 TNK2 TNKS TOP2A TOPBP1 TOPORS TP53 TPD52 TPD52L2 TPI1 TPM3 TPR TPT1 TPX2 TRAK1 TRAM1 TRIM24 TRIM27 TRIM37 TRIM59 TRIO TRIP13 TRPC4AP TRRAP TSC2 TSC22D1 TSC22D4 TUBB TUBG1 TUSC1 TUSC3 UBA2 UBE2L3 UBE2Q1 UBE2R2 UBE2V2 UBIAD1 UBQLN4 UBR5 UCHL5 UHRF2 UNC13B URI1 USF1 USF2 USP21 USP5 VAMP3 VAPA VCP VDAC3 VPS28 VPS36 VPS37A VPS45 VPS72 VPS8 WASHC5 WBP11 WBP4 WDR62 WDR82 WIPI2 WNK1 WRN WWOX WWP1 WWP2 XBP1 XPO7 XRCC1 XRCC6 YAP1 YBX1 YBX3 YES1 YWHAE YWHAG YWHAH YY1 YY1AP1 ZBTB17 ZBTB7B ZCCHC14 ZDHHC4 ZFP64 ZFTRAF1 ZMYM2 ZNF148 ZNF217 ZNF225 ZNF250 ZNF3 ZNF384 ZNF398 ZNF622 ZNF7 ZNF74 ZNHIT1

Column: pdig.0000151.s029.xlsx-effector_target_STRING-effector
Genes (912): AAR2 AATF ABCC5 ABCF3 ABL1 ACACA ACACB ACAP2 ACLY ACTA1 ACTG1 ACTL6A ACTR8 ADAM15 ADAM28 ADAP1 ADAR ADCK2 ADNP ADSS2 AGK AGO2 AGR2 AHCTF1 AIMP2 AKAP10 AKIRIN2 AKT1 ALKBH4 ANKRD11 AP1B1 AP1G1 AP2B1 AP2M1 AP5Z1 APCS APH1A APPBP2 APRT APTX ARAF ARF4 ARFGAP1 ARHGAP39 ARHGEF10 ARHGEF11 ARHGEF2 ARID4B ARL4A ARL6IP5 ARNT ARPC1A ASAH1 ASCC3 ASH1L ASH2L ASPM ATAD2 ATF4 ATF6 ATN1 ATP5MF ATP6V0E1 ATP6V1B2 ATP6V1E1 ATP6V1F ATP6V1H ATR ATXN7 AURKA AZIN1 B4GALT1 B4GALT3 BAG1 BAG6 BAP1 BAZ1B BBS9 BCAR1 BCAS3 BCL10 BCL2L1 BCL9 BCR BECN1 BIRC5 BLK BNIP1 BNIPL BOP1 BPGM BPTF BRAF BRCA1 BRD10 BRD2 BRF1 BRF2 BRI3 BRIP1 BRIX1 C1QBP C4BPB CAAP1 CABIN1 CABLES2 CANX CAPZA1 CAPZA2 CAPZB CASP2 CASP9 CBFA2T2 CBFB CBX1 CBX3 CBX8 CCDC50 CCNC CCNE2 CCNK CCNL1 CCNL2 CCSER2 CCT3 CCT5 CCT6A CD1B CD1C CD46 CDC25B CDC37L1 CDC40 CDC42 CDC42SE1 CDC5L CDC6 CDCA3 CDK11B CDK12 CDK19 CDK5 CDK5RAP1 CDK6 CDK8 CDK9 CDKN1B CEP250 CEP41 CEP70 CEP72 CERS2 CFDP1 CHEK2 CHLSN CHML CHMP1A CHMP4C CHMP5 CHRAC1 CHTF8 CKS1B CLK2 CLK4 CLTA CLTB CMIP CNOT1 CNOT4 COG3 COG8 COIL COMMD5 COMT COP1 COPA COPS5 COPS6 COPS7A COX4I1 CPSF1 CPSF4 CRCP CREB3 CREB3L4 CRK CRKL CRNKL1 CRTC2 CSE1L CSNK2A1 CSNK2A2 CSNK2B CSTA CSTF1 CTCF CTNNB1 CTNNBIP1 CTSB CUL1 CUX1 CYTH3 DAGLB DAP3 DARS2 DAXX DBF4 DCAF12 DCAF6 DCAF8 DCP1A DCP1B DCTN3 DCUN1D1 DDX17 DDX19A DDX19B DDX20 DDX3X DDX5 DEDD DEK DERL1 DFFA DFFB DHX30 DHX36 DHX38 DHX9 DLC1 DLG1 DLGAP2 DMTF1 DMTN DNAJA1 DNAJB11 DNAJC2 DNAJC7 DRG1 DROSHA DSCC1 DSN1 DUSP12 DVL1 DVL3 E2F1 E2F3 E2F4 E2F5 EBAG9 ECE2 ECT2 EDEM2 EEF1D EFNA1 EFNA3 EFNA4 EGFR EID3 EIF2AK1 EIF2B5 EIF2S2 EIF3B EIF3D EIF3E EIF3H EIF3I EIF3L EIF4A2 EIF4EBP1 EIF4ENIF1 EIF4G1 EIF4H EIF5A EIF5A2 EIF6 ELAC2 ELF1 ELK4 ELOA ELOC EMC2 EMC8 ENO1 EP300 ERAL1 ERBB2 ERCC5 ESR1 ETV3 EWSR1 EXOSC10 EXOSC3 EXOSC4 EXOSC6 EXT1 EZH1 EZH2 F11R FAF2 FAM131A FANCG FASTK FBXL6 FBXO25 FBXO31 FBXO4 FBXO6 FBXO7 FBXW11 FDFT1 FDPS FERMT1 FH FHIT FKBP1A FKBP4 FLCN FLII FOXH1 FOXJ2 FOXM1 FOXO1 FOXO3 FOXP4 FYN FZD6 GABARAP GABARAPL2 GABPB2 GALNS GAN GAPDH GATAD2B GBA1 GCC1 GFM1 GGH GIGYF1 GLG1 GLRX2 GMEB2 GNAS GNB1 GPAA1 GRB2 GRB7 GRK6 GSE1 GSK3A GSK3B GSS GTF2B GTF2E1 GTF2E2 GTF2F2 GTF2H4 GTF2I GTF2IRD1 GTF3C5 H1-10 H2AC18 H3-3A H3-3B H3C14 H4C14 H4C6 HACE1 HAX1 HDAC1 HDAC2 HDGF HELZ HHAT HIPK2 HIRA HMGA1 HMGB1 HMGN2 HNRNPA2B1 HNRNPU HOXA10 HOXA9 HP1BP3 HSF1 HSP90AA1 HSP90AB1 HUS1 ICMT IFRD1 IFT80 IK IKBKB IL12RB1 IL1RAP ILF2 ING4 INTS10 INTS11 INTS6 ITCH ITGAE ITM2B JAK1 JAK2 JTB KARS1 KAT2A KAT7 KCTD11 KDM1A KDM4C KDM5A KDM5B KHDC4 KIAA0513 KIF14 KIF1B KIF1C KIF3B KIFAP3 KLC1 KLHDC9 KLHL12 KLHL9 KMT2C KPNA1 KPNA2 KPNA3 KPNA4 KPNB1 KRIT1 KRT10 L3MBTL2 LAMTOR2 LASP1 LDLRAP1 LIMK1 LIN9 LMNA LRATD2 LRCH4 LRRFIP2 LSM1 LSM8 LY6E LYPLA1 M6PR MAD1L1 MAD2L1BP MAD2L2 MAF MAF1 MAFF MAFG MAFK MAL2 MAML1 MAP1LC3B MAP2K3 MAP2K4 MAP3K7 MAPK1 MAPK14 MAPK15 MAPK7 MAPK9 MAPKAPK2 MAPKAPK3 MAVS MBD4 MBTPS1 MCAT MCM2 MCM3 MCM4 MCM5 MCM7 MDC1 MDH2 MDM4 MEAK7 MECR MED1 MED10 MED11 MED13 MED15 MED18 MED20 MED24 MED27 MED30 MED31 MED4 MED8 MED9 MEF2D MELK MGAT1 MIF MINK1 MINPP1 MIS12 MKRN1 MLF1 MLX MNDA MRGBP MRPL9 MRPS26 MTBP MTOR MTRES1 MTRR MVD MYBL2 MYC MYH9 NBN NCAPD2 NCBP2 NCOA3 NCOA6 NCOR1 NCSTN NDRG1 NDUFB9 NECTIN4 NEIL2 NELFCD NELFE NF1 NF2 NFAT5 NFATC3 NFIB NFYA NHP2 NINL NIPSNAP1 NIPSNAP2 NLK NME1 NME7 NOL8 NOP2 NPM1 NR1I3 NSD1 NSFL1C NSL1 NUCKS1 NUDCD1 NUDT21 NUF2 NUFIP1 NUP205 NUP214 OPA1 ORC5 OTUD7B OTX2 PABPC1 PACSIN2 PAK2 PARK7 PARP1 PARP10 PBRM1 PBX2 PCIF1 PCM1 PCNA PDCD10 PDK1 PDRG1 PDS5B PEX11B PEX19 PEX26 PEX5 PFDN2 PFDN4 PFN1 PHB1 PHB2 PHF11 PI4KB PIAS3 PIGM PIGU PIK3CA PINX1 PITPNA PLAA PLCG1 PLEC PLEKHF2 PLOD3 PMF1 PMS2 POGZ POLDIP3 POLR1C POLR1E POLR2C POLR2F POLR2H POLR2J POLR2K POLR3C POLR3F POMP POP1 POP7 POR POT1 PPARA PPM1D PPOX PPP1R16A PPP1R2 PPP1R8 PPP6R2 PRCC PRDM2 PRKAA1 PRKAB2 PRKAR1A PRKAR1B PRKCA PRKCD PRKCI PRKCZ PRKDC PRP4K PRPF3 PRPF6 PRPF8 PRUNE1 PSMB10 PSMB3 PSMB4 PSMB6 PSMC2 PSMC5 PSMD11 PSMD2 PSMD3 PSMD4 PSMD7 PTK2 PTP4A3 PTPN1 PTPN12 PTPRA PUF60 PURB PYGO2 RAB25 RAC1 RACK1 RAD21 RAD52 RAD54B RALY RAP1A RARS1 RB1 RB1CC1 RBBP4 RBBP5 RBBP9 RBCK1 RBL1 RBM39 RBM8A RCC2 RECQL4 RECQL5 REPIN1 RER1 RFC2 RFC4 RFX5 RHEB RHNO1 RHPN1 RING1 RINT1 RIT1 RNF115 RNF130 RNF139 RNF20 RNF216 RNF8 RO60 RPA1 RPA2 RPA3 RPL19 RPL23 RPL26L1 RPL35A RPL8 RPN2 RPRD2 RPS20 RPS27 RPS6 RPS6KA1 RPS6KB1 RRAGA RRS1 RUFY1 RUSC1 RXRA RXRB S100P SCAND1 SCNM1 SCRIB SDCCAG8 SDHB SENP2 SENP3 SERBP1 SET SETDB1 SF3A1 SF3B4 SHARPIN SHC1 SKI SKP2 SLC25A13 SLC39A1 SLC39A4 SLC4A2 SLC9A8 SMARCA2 SMARCB1 SMARCD2 SMARCE1 SMG5 SMURF1 SMURF2 SMYD3 SNAPC3 SNAPIN SND1 SNRPB SNRPD3 SNRPE SNTB2 SNX27 SOX7 SPACA7 SPAG9 SPEN SPG7 SQSTM1 SRC SREBF2 SRRM1 SRSF6 SS18L1 SSBP1 SSR2 ST13 ST7 STARD13 STARD3 STAT3 STAT5B STK3 STRAP SUB1 SUGT1 SUMO2 SUN1 SUPT20H SUPT3H SUZ12 TAB1 TAF11 TAF13 TAF15 TAF1A TAF1C TAF2 TAF4 TAF6 TAF8 TBL1XR1 TCEA1 TCF20 TDP2 TEAD4 TERF1 TERF2 TERF2IP TFDP1 TFRC TGIF2 TGS1 THAP3 THAP5 THAP7 THEM4 TLCD3A TNFRSF10C TNFRSF1A TNK2 TNKS TOM1 TOP2A TOPBP1 TOPORS TP53 TP53BP2 TPD52 TPD52L2 TPI1 TPM3 TPR TPT1 TPX2 TRADD TRAM1 TRIM24 TRIM27 TRIM37 TRIM59 TRIP6 TRPC4AP TRRAP TSC22D1 TSR1 TUBB TUBG1 UBE2G1 UBE2L3 UBE2Q1 UBE2R2 UBE2T UBE2V2 UBE4B UBIAD1 UBOX5 UBQLN4 UBR5 UCHL5 UHRF2 UIMC1 UNC13B USF1 USP21 USP5 VAC14 VAMP3 VCP VPS28 VPS45 VPS72 VPS8 WASHC5 WASL WBP4 WDR82 WDTC1 WIPI2 WRN WRNIP1 WWOX WWP1 WWP2 XBP1 XRCC6 YAP1 YBX3 YWHAE YWHAG YWHAH YY1 YY1AP1 ZBTB17 ZBTB6 ZBTB7B ZC3H11A ZC3HC1 ZCCHC14 ZDHHC4 ZDHHC7 ZFP64 ZFTRAF1 ZMYND8 ZNF148 ZNF217 ZNF250 ZNF3 ZNF346 ZNF354A ZNF384 ZNF398 ZNF639 ZNF7 ZNF74 ZNF76 ZNHIT1

Column: pdig.0000151.s029.xlsx-effector_target_STRING-target
Genes (1822): A2M ABCA6 ABCA8 ABCA9 ABCB1 ABCC9 ABCD2 ABI3 ABI3BP ACACA ACADSB ACER2 ACKR1 ACOX2 ACP2 ACSL4 ACSL5 ACSS3 ACTA2 ACTG1 ACTG2 ACTN1 ACVR1 ACVRL1 ADAM19 ADAM33 ADAMTS1 ADAMTS10 ADAMTS5 ADAMTS8 ADAMTSL1 ADAMTSL3 ADAP2 ADARB1 ADCY2 ADCY4 ADCY9 ADD1 ADGRA2 ADGRB3 ADGRD1 ADGRF5 ADGRL4 ADH1B ADHFE1 ADPRH ADRA2A AEBP1 AEN AFAP1L1 AFAP1L2 AFF3 AGR2 AGTR1 AHCYL2 AHNAK AHNAK2 AHSA1 AIF1 AK9 AKAP11 AKAP12 AKAP13 AKAP6 AKT3 ALAD ALDH1A2 ALDH1A3 ALDH1L2 ALDH2 ALDH9A1 ALOX5 AMFR AMOTL1 AMOTL2 AMPH ANGPTL1 ANGPTL2 ANK2 ANKRD13B ANKRD29 ANKRD46 ANLN ANO5 ANTXR1 ANTXR2 ANXA1 ANXA6 AOC3 AOPEP AOX1 AP1S2 APBB1 APC APLNR APOL3 APOL6 APOLD1 AQP1 AR ARHGAP1 ARHGAP10 ARHGAP15 ARHGAP20 ARHGAP23 ARHGAP24 ARHGAP25 ARHGAP31 ARHGAP6 ARHGAP9 ARHGEF12 ARHGEF15 ARHGEF17 ARHGEF3 ARHGEF39 ARHGEF6 ARL15 ARL6IP5 ARL6IP6 ARMCX1 ARSB AS3MT ASAP3 ASB2 ASB8 ASF1B ASPA ASPM ASPN ASPRV1 ASXL2 ASXL3 ATF7 ATL1 ATOH8 ATP10A ATP10D ATP1A2 ATP1B2 ATP2B4 ATP5F1B ATP6V0C ATP8B2 ATP8B4 ATXN1 AURKA AURKB AXIN2 AXL BACE1 BANF1 BBS1 BBS12 BCL6B BEND3 BEND6 BEST1 BEX2 BHLHE41 BHMT2 BICC1 BIRC5 BLTP2 BMERB1 BMP4 BMPER BMPR2 BNC2 BOC BOLA3 BORCS7 BRF1 BRME1 BTBD19 BTD BTG2 BTK BUB1 BUB1B C11orf96 C14orf132 C19orf53 C1QA C1QB C1QC C1QTNF2 C1QTNF3 C1QTNF7 C1R C1RL C1S C1orf162 C3 C3AR1 C3orf18 C3orf70 C4A C6orf136 C7 CABYR CACNA1C CACNA1H CACNB2 CADM3 CADPS2 CALCOCO1 CALCRL CALD1 CALHM2 CALHM5 CAMK2A CAP2 CAPN2 CARD14 CASP4 CASQ2 CAST CAV1 CAV2 CAVIN1 CAVIN2 CBX2 CBX7 CCDC142 CCDC159 CCDC167 CCDC169 CCDC170 CCDC50 CCDC69 CCDC80 CCDC85A CCIN CCL14 CCL19 CCL21 CCL4 CCL8 CCN1 CCN2 CCN4 CCN5 CCNB2 CCNE2 CCNF CCNG1 CCNQ CCPG1 CCR1 CCR2 CCSER2 CCT2 CCT3 CD163 CD1C CD1D CD200R1 CD209 CD226 CD300LG CD302 CD33 CD34 CD37 CD4 CD53 CD59 CD6 CD84 CD93 CD99L2 CDC20 CDC25A CDC42EP3 CDC45 CDC7 CDCA3 CDCA4 CDCA5 CDCA8 CDH11 CDH24 CDH5 CDK12 CDKN1A CDKN1C CDKN2A CDKN3 CDO1 CDT1 CEACAM21 CELF2 CELSR3 CENPA CENPE CENPH CENPI CENPM CENPW CEP112 CEP126 CEP55 CEP85L CFD CFH CFL2 CFP CGNL1 CHAF1B CHEK1 CHML CHRD CHRDL1 CHRDL2 CHST11 CHST15 CHTF18 CIPC CIT CITED2 CKS1B CLEC10A CLEC14A CLEC2B CLEC2D CLEC3B CLEC4A CLEC4E CLIC2 CLIC4 CLIP3 CLIP4 CLMP CLN5 CLU CMKLR1 CMYA5 CNN1 CNN3 CNRIP1 CNTN4 COBLL1 COL14A1 COL15A1 COL4A2 COL4A5 COL6A2 COL6A3 COL8A1 COL8A2 COLEC12 COLGALT1 CORO1C CORO2B COX7A1 CPA3 CPEB1 CPEB3 CPEB4 CPED1 CPQ CPSF6 CPVL CPXM2 CPZ CR1 CRBN CREBRF CRISPLD2 CRMP1 CRTAC1 CRTAP CRTC3 CRY2 CRYBG3 CSDC2 CSF1 CSF1R CSF2RA CSF2RB CSGALNACT1 CSNK2A3 CSRP1 CSTA CTDSP2 CTIF CTPS1 CTSF CTSG CTSK CTSL CTSO CTSV CUL9 CUX1 CXCL12 CXCR1 CXCR2 CYBA CYBB CYBRD1 CYLD CYP1B1 CYP21A2 CYP2U1 CYRIA CYS1 CYSLTR1 CYSLTR2 CYTH4 CYTL1 CYYR1 DAAM2 DAB2 DACT1 DACT3 DCHS1 DCLK1 DCN DDB2 DDI2 DDO DDR2 DECR2 DENND2A DENND2C DENND5A DEPDC1 DES DGLUCY DIPK2B DIRAS1 DIRAS3 DIXDC1 DKC1 DKK3 DLC1 DLG2 DLGAP5 DMD DNAJB4 DNAJB5 DNAJB9 DNAJC18 DNASE1 DNM3 DNMT3B DOCK1 DOCK11 DOK2 DOK5 DONSON DORIP1 DPT DPYD DPYSL3 DRAM1 DSE DSEL DSN1 DSTN DSTYK DTL DUSP1 DUSP26 DUSP3 DUSP6 DUSP9 DVL2 DYNC2H1 DYNC2I2 DYSF E2F1 EARS2 EBF1 EBF4 ECM1 ECM2 ECSCR EDA2R EDNRA EDNRB EFCAB14 EFEMP1 EFEMP2 EFHD1 EFNA5 EFNB2 EGR1 EGR2 EHD2 EID1 EID3 EIF4B EIF4EBP2 EIF5AL1 ELF1 ELK3 ELL2 ELMO1 ELN EMCN EME1 EMILIN1 EMP1 ENOPH1 ENPP2 ENPP5 ENPP6 ENTPD1 ENTREP1 EOGT EPAS1 EPB41L2 EPB41L4A EPC2 EPHA3 EPHA4 EPHB6 EPHX2 EPM2A EPM2AIP1 EPS15 ERCC6L ERG ERMAP ESPL1 ETFBKMT ETS1 ETV1 EVA1A EVC EVI2A EVI2B EVI5 EXO1 EZH2 F10 F13A1 F8 FABP3 FAHD2B FAM107A FAM110B FAM111B FAM114A1 FAM114A2 FAM124A FAM124B FAM131B FAM13C FAM161B FAM180A FAM20A FAM241B FAM8A1 FANCB FANCD2 FAP FAS FAT4 FAXC FAXDC2 FBLN2 FBLN5 FBN1 FBXL17 FBXL22 FBXL3 FBXL5 FBXL7 FBXO21 FBXO3 FBXO5 FBXO8 FCER1A FCGR1A FCGR2B FCGR2C FCHSD2 FDXR FEN1 FERMT2 FEZ2 FGD5 FGF1 FGF14 FGF7 FGF9 FGL2 FHL1 FHL5 FHOD3 FIBIN FICD FILIP1 FILIP1L FITM1 FKBP1B FKBP7 FLI1 FLNA FLNC FLRT2 FLRT3 FLT3 FLT4 FMNL3 FMO2 FMOD FN1 FNDC3A FOLR2 FOS FOSB FOXM1 FOXN3 FOXO1 FOXO3B FPR1 FRMD6 FRY FRZB FSTL1 FTO FUCA1 FUS FXYD1 FXYD5 FXYD6 FYB1 FYCO1 FYN FZD1 FZD7 GAB3 GABARAPL1 GABRQ GALNT10 GALNT15 GALNT17 GAPT GARIN2 GARNL3 GAS1 GAS6 GAS7 GASK1B GBA2 GDAP2 GDPGP1 GEM GEMIN2 GFPT2 GFRA1 GFRA2 GGT5 GGTA1 GHR GIMAP1 GIMAP4 GIMAP5 GIMAP6 GIMAP7 GIMAP8 GINM1 GINS1 GINS2 GIT2 GJC1 GJC2 GLI2 GLI3 GLIPR1 GLIPR2 GLIS2 GLRB GLT8D2 GMEB2 GMFG GMPR GNA14 GNAI1 GNAL GNAO1 GNAQ GNAZ GNB4 GNB5 GNG12 GNG2 GNG7 GOLM2 GPC2 GPC6 GPIHBP1 GPM6A GPM6B GPR143 GPR155 GPR17 GPR176 GPR183 GPR34 GPR65 GPR68 GPRASP1 GPRASP2 GPRASP3 GPSM3 GPX3 GREM1 GREM2 GRID1 GRIK5 GRK5 GSN GSTM5 GTF2IRD2 GTF2IRD2B GUCY1A1 GUCY1B1 GYPC H2AC18 H2AZ1 H2BC21 H2BC26 H3-5 HACD4 HADH HAND2 HBEGF HBP1 HCFC2 HCST HDC HDHD2 HEG1 HELLS HENMT1 HEPH HERC1 HEXIM1 HGF HIC1 HIPK1 HIPK3 HIRIP3 HLA-DMA HLA-E HLF HMCN1 HMG20B HMOX2 HNMT HPGDS HPS5 HRH2 HSD11B1 HSD11B1L HSD17B4 HSD17B6 HSDL2 HSF2BP HSP90AA1 HSP90AB1 HSPA12A HSPA12B HSPB2 HSPB6 HSPB7 HSPB8 HSPD1 HSPG2 HTR2B HTR7 HTRA1 HVCN1 HYCC1 HYDIN ICA1 ICA1L ICAM1 IDE IDS IER2 IFFO1 IGF1 IGF2 IGFBP4 IGFBP5 IGFBP6 IGFBP7 IGIP IKZF5 IL10 IL10RA IL12RB1 IL16 IL18R1 IL1R1 IL33 IL6ST ILK INAVA INHBA INMT INPP5F IPCEF1 IQCC IQSEC3 IRAG1 IRAK3 IRF8 IRS2 ISCU ISLR ISLR2 ISM1 ITGA1 ITGA10 ITGA5 ITGA7 ITGA8 ITGA9 ITGB1 ITGB3 ITGBL1 ITIH5 ITM2A ITM2B ITPR1 ITPR2 ITPRIP ITSN2 IVNS1ABP JADE2 JAK1 JAM2 JAM3 JAML JAZF1 JCAD JDP2 JPH2 JPH4 JUNB KANK1 KANK2 KAT2B KAT6B KATNAL1 KBTBD7 KCNAB1 KCNB1 KCND3 KCNE4 KCNJ11 KCNJ8 KCNK3 KCNMA1 KCNMB1 KCNT2 KCTD10 KCTD12 KCTD20 KDM8 KDSR KIAA0513 KIAA0825 KIAA1755 KIF11 KIF14 KIF15 KIF17 KIF18B KIF23 KIF2C KIF4A KIF9 KIFC1 KIRREL1 KIT KLF2 KLF7 KLF9 KLHDC1 KLHL20 KLHL26 KLHL30 KLHL4 KLHL5 KNSTRN KNTC1 KPNA2 L1CAM LAGE3 LAMA2 LAMA4 LAMB2 LAMC1 LAP3 LAPTM4A LAPTM5 LATS2 LAYN LCA5 LCP2 LDAF1 LDB2 LDB3 LDLRAD4 LEPR LEPROT LGALS1 LGI4 LHFPL2 LHFPL6 LIFR LILRA1 LILRB1 LILRB2 LILRB5 LIMCH1 LIMS2 LIX1L LMBRD1 LMCD1 LMF1 LMNB1 LMO3 LMOD1 LOXL1 LPAR1 LPCAT2 LRCH1 LRCH2 LRFN5 LRP1 LRP10 LRRC17 LRRC25 LRRC32 LRRC37A3 LRRC4C LRRC55 LRRC8C LRRFIP1 LRRK2 LRRN4CL LSP1 LTBP1 LTBP2 LTBP3 LTBP4 LTC4S LUM LUZP1 LY9 LY96 LYRM7 LYSMD3 LYST LYVE1 MACROH2A2 MAD2L1 MAD2L2 MAF MAGEE1 MAGI2 MAGIX MAMDC2 MAMSTR MAN1A1 MAN1C1 MAOB MAP1A MAP1B MAP1LC3B2 MAP3K20 MAP3K3 MAP6 MAP7D3 MARF1 MARVELD1 MBNL2 MBTPS2 MCC MCFD2 MCM10 MCM2 MCM6 MDFIC MDM2 MEDAG MEF2C MEF2D MELK MEOX2 METTL1 METTL24 MEX3A MFAP4 MFAP5 MFGE8 MFHAS1 MFNG MFRP MFSD1 MGLL MGP MICAL2 MICU3 MIS18A MITF MMP19 MMP2 MMP23B MMP28 MMRN1 MMRN2 MNDA MOAP1 MORC2 MOXD1 MPDZ MPHOSPH8 MPP1 MPP7 MR1 MRAS MRC1 MRGPRF MROH8 MRTO4 MS4A2 MS4A4A MS4A6A MSC MSH6 MSI1 MSN MSR1 MSRB3 MT1M MT2A MTCL3 MTF1 MTFR2 MTHFR MTMR10 MTMR3 MTURN MUSTN1 MVK MVP MXRA8 MYADM MYBL2 MYCT1 MYH11 MYL9 MYLK MYO1C MYO1F MYOC MYOCD MYOF MYOM1 MYOZ3 N4BP2L1 NALCN NAP1L3 NAP1L5 NAPA NASP NATD1 NAV3 NBPF10 NCAM2 NCAPD2 NCAPG NCAPH NCKAP1L NCOA4 NCOA7 NDC80 NDN NDNF NDRG2 NDRG3 NEDD4 NEGR1 NEIL3 NEK7 NEXN NFIC NHLRC1 NHSL2 NIBAN1 NID1 NID2 NKAIN1 NKAPL NLRC5 NLRP3 NNMT NOP56 NOVA1 NPAS3 NPR1 NPR2 NPTN NPY1R NR2C2AP NR2F1 NR3C1 NR3C2 NRP2 NRROS NTN1 NTN4 NTRK2 NTRK3 NUDT10 NXPH3 NXPH4 ODC1 OGN OLFML1 OLFML2B OLFML3 OMD OPN3 ORC1 ORC6 OSGEPL1 OSMR OSTM1 OVOL1 P2RX1 P2RX7 P2RY12 P2RY13 P2RY14 P4HA3 PABIR1 PABPC3 PABPC5 PAIP2 PAIP2B PALLD PALM PALM2AKAP2 PALMD PAM PAMR1 PANX2 PAPLN PARD3B PARP15 PARP3 PARVA PAXIP1 PBK PBXIP1 PCDH17 PCDH18 PCDH7 PCDH9 PCDHB4 PCDHGA12 PCDHGA9 PCDHGB6 PCDHGB7 PCED1A PCLAF PCMTD1 PCYOX1 PDCD1LG2 PDCD4 PDE1A PDE1B PDE1C PDE2A PDE3A PDE4A PDE5A PDE7B PDGFC PDGFD PDGFRA PDGFRB PDK4 PDLIM1 PDLIM3 PDLIM7 PDPK1 PDPN PDSS1 PDZRN3 PDZRN4 PEA15 PEAK1 PEAR1 PECAM1 PEG3 PELI3 PER3 PEX39 PFDN2 PGAP4 PGM5 PGR PHACTR2 PHF2 PHLDA3 PHLDB1 PHLDB2 PHOSPHO2 PHYHIP PI4K2A PIF1 PIK3CD PIK3CG PIK3IP1 PIK3R1 PILRB PINK1 PIP4K2A PIPOX PJA2 PKD2 PKIA PKIG PKNOX2 PLA2G5 PLAC9 PLAUR PLCG2 PLCL1 PLCL2 PLCXD3 PLEKHA3 PLEKHA4 PLEKHO2 PLK1 PLK2 PLN PLPP1 PLPP3 PLPP7 PLSCR4 PLXDC2 PLXNA4 PLXNC1 PMEPA1 PML PMP22 PNRC1 PODN POFUT4 POLDIP2 POLE POPDC1 POPDC2 POU6F1 PPFIA2 PPIAL4C PPIAL4G PPM1M PPP1R12B PPP1R16B PPP1R18 PPP1R2B PPP1R3B PPP1R3C PPP1R3F PRELP PRF1 PRICKLE1 PRICKLE2 PRIM1 PRKAR1A PRKCA PRKCB PRKD1 PRKG1 PRKN PRNP PROS1 PRPF40B PRPH2 PRR16 PRRX1 PRSS23 PRUNE2 PRX PSAP PSMC3IP PSMD3 PSRC1 PTAFR PTCHD4 PTEN PTGDS PTGER2 PTGER3 PTGFR PTGIS PTH1R PTPN22 PTPRB PTPRC PTPRCAP PTPRG PTPRU PTTG1 PXK PYCR1 QKI RAB11FIP2 RAB23 RAB31 RAB3IL1 RAB8B RACGAP1 RAD23A RAD51 RAI2 RANBP3L RARRES2 RASAL3 RASGRF2 RASGRP2 RASL11A RASL12 RASSF8 RBFOX2 RBM24 RBM43 RBMS2 RBMS3 RBMX RBPMS RCAN2 RCBTB2 RCN3 RCOR2 RCSD1 RECK REEP5 RELN RERG REXO4 RFC2 RFC4 RFC5 RFLNB RFTN1 RFX2 RGL1 RGL3 RGMB RGS18 RGS5 RHOJ RIBC2 RIC1 RILPL2 RIN3 RIPOR1 RMI2 RMND5A RNASE4 RNASE6 RNASEH2A RNASEL RND3 RNF11 RNF150 RNF180 RNF213 RNF217 RNF38 RNFT2 ROBO4 ROR1 RORA RORC RPGRIP1L RPL22L1 RPL4 RPRD1A RPS27L RPS6KA2 RPUSD3 RRAGB RRAS RRM2 RRP36 RSPO1 RSPO3 RSU1 RTL5 RUMY2 RUMY4 RUNX1T1 RUSC2 RYR3 S100P S1PR1 S1PR3 SAC3D1 SACK1D SACM1L SAMD4A SAMHD1 SAMSN1 SAPCD2 SASH3 SATB1 SAXO5 SCAI SCAMP1 SCAMP4 SCAPER SCIMP SCN1B SCN2B SCN3A SCN4B SCN7A SEC23A SEC62 SELENOH SELENOM SELL SELP SELPLG SEMA3D SERINC1 SERPINF1 SERPING1 SESN1 SETBP1 SETD7 SETX SF3A2 SFMBT2 SFRP1 SFRP4 SGCA SGCB SGCD SGIP1 SGMS2 SGO1 SGSM1 SGTB SH2B3 SH2D5 SH3BGRL SH3D19 SH3PXD2A SHCBP1 SHE SHISAL1 SHMT2 SHROOM4 SIGLEC1 SIGLEC6 SIGLEC7 SIGLEC9 SIRPA SIRPB1 SIRPG SKA1 SLA2 SLAMF6 SLAMF8 SLC12A4 SLC16A2 SLC16A5 SLC16A7 SLC18A2 SLC22A17 SLC22A3 SLC24A3 SLC25A42 SLC25A52 SLC27A1 SLC31A2 SLC35G2 SLC41A2 SLC46A3 SLC7A7 SLC8A1 SLC9A9 SLCO2A1 SLCO2B1 SLFN11 SLIT2 SLIT3 SLMAP SMAD4 SMARCA2 SMC4 SMIM10 SMIM14 SMIM29 SMIM3 SMIM7 SMO SMOC2 SMPD1 SNAI2 SNAI3 SNCA SNED1 SNRK SNRPA SNX18 SNX2 SNX29 SNX33 SNX9 SOCS2 SOCS3 SOD2 SOD3 SORBS1 SORCS2 SOX5 SPAG5 SPARC SPARCL1 SPART SPATA18 SPC24 SPC25 SPHK1 SPINDOC SPIRE2 SPON1 SPRY1 SPRYD3 SRL SRPK3 SRPX SRSF8 SSC5D SSH3 SSNA1 SSPN SSTR2 ST6GALNAC3 ST6GALNAC6 ST8SIA1 STAB1 STAC STAP1 STARD13 STARD8 STAT3 STAT5A STIL STING1 STIP1 STK40 STKLD1 STMN1 STOM STON1 STS STUM STX11 STX12 SULT1C4 SUSD6 SUV39H2 SVEP1 SVIL SYDE1 SYNDIG1L SYNE1 SYNE3 SYNPO SYNPO2 SYP SYPL2 SYT11 SYT15 SYTL4 TACC1 TACR1 TAF7 TAFA5 TAGAP TAGLN TAL1 TAPT1 TASL TBC1D2B TBC1D31 TBC1D9 TCEAL2 TCEAL3 TCEAL4 TCEAL6 TCEAL7 TCF19 TCF4 TCP11L2 TEF TEK TENM3 TESC TESMIN TESPA1 TFEB TFEC TFPI TGFB1I1 TGFB3 TGFBI TGFBR2 TGM2 THAP5 THBS1 THBS3 THBS4 THNSL1 THRA THSD1 THSD4 THSD7A TICRR TIE1 TIGD3 TIMELESS TIMM17B TIMP2 TIMP3 TIPE2 TIPE3 TK1 TK2 TLL1 TLN1 TLR1 TLR3 TLR5 TLR6 TLR8 TM6SF1 TMEM100 TMEM106C TMEM119 TMEM127 TMEM130 TMEM140 TMEM14A TMEM167B TMEM204 TMEM223 TMEM245 TMEM254 TMEM260 TMEM273 TMEM35A TMEM43 TMEM47 TMEM97 TMIE TMOD1 TMOD2 TMT1A TMTC1 TNFRSF10B TNFRSF10C TNFRSF19 TNFRSF1A TNFRSF8 TNFSF12 TNFSF13 TNFSF13B TNNI3K TNS1 TNS2 TOP2A TOR1AIP1 TOX TP53I13 TPK1 TPM4 TPP1 TPSAB1 TPSB2 TPX2 TRA2A TRAIP TRAK2 TRANK1 TRIL TRIM22 TRIM38 TRIM56 TRMT10B TRMT112 TROAP TRPC1 TRPV2 TSC22D1 TSC22D3 TSHZ1 TSHZ2 TSHZ3 TSLP TSPAN11 TSPAN13 TSPAN18 TSPAN2 TSPAN4 TSR2 TTC23L TTC28 TUBA1B TUBA1C TWIST2 TXNDC15 TXNIP UBE2C UBE2T UBL3 UBR3 UGCG UHMK1 UHRF1 UNC5C USHBP1 USP30 USP53 UTRN VAMP2 VCAM1 VCAN VCL VEGFC VGLL3 VIM VIPR2 VSIG4 VSIR VSTM4 VWA5A VWF WAS WASF3 WBP1L WDR12 WDR37 WDR47 WDR62 WDR7 WDR76 WFS1 WIPF1 WSCD2 WWC3 XPNPEP2 XYLT1 YAP1 YDJC YIPF5 YPEL4 ZBP1 ZBTB16 ZBTB4 ZBTB47 ZC3H10 ZC3H12A ZC3H6 ZC3HAV1 ZCCHC24 ZDHHC15 ZEB1 ZEB2 ZFP14 ZFP2 ZFP36 ZFPM2 ZFYVE1 ZFYVE9 ZHX3 ZMAT3 ZMYND10 ZMYND11 ZNF106 ZNF222 ZNF232 ZNF25 ZNF366 ZNF385A ZNF385D ZNF423 ZNF429 ZNF442 ZNF486 ZNF514 ZNF521 ZNF532 ZNF641 ZNF652 ZNF660 ZNF671 ZNF709 ZNF831 ZNF835 ZNF862 ZNFX1 ZWINT
